Paper: PMC12824659 (part 4 of 9)
Gene lists read by software from the paper's tables and supplementary files (Rummagene). Names were converted to human gene symbols, whatever the organism studied; row order is not kept.

Column: BLOOD_BLD-2024-027692-mmc9.xlsx-Zhang_et_al-Unnamed_25
Genes (1066): HDAC5, MPP7, PFKP, RAB38, PRELID2, FAM110A, CCDC25, DAAM1, PPA2, RRP36, TSPAN32, PTMS, PNKD, CAP1, CHD1L, PKIA, LY6G6F, NDUFB4, NDUFV2, CLPP, ENO2, PLEK, BCAP29, HEXIM1, CMAS, TOR4A, FBXW9, GTF2A2, PTPN11, COA4, AKT2, HPCAL1, FBXO9, ZNF428, CTNNA1, ATP13A2, TNNI3, TC2N, BACE1, TTC7B, ATP6V1C1, CDKN2C, ABRACL, PRDX4, TEX264, COX17, PDCD10, PLCB3, ZNF664, CLEC2L, PREB, PGM2, RTN3, ARHGAP21, CAPN11, COA5, RTN2, HTRA2, HMGN1, ELP6, ADRA2A, GOLT1B, DEAF1, RDH11, TARS1, MAST4, PDAP1, DGUOK, RAP1B, NQO2, ASL, TIMM17B, DCTD, NAA10, EXOC3L4, ANP32A, INF2, ISOC1, MMRN1, SNAP23, KAZN, ZNF24, INPPL1, SPINT2, PDCD6, MORN2, OGG1, GP1BA, OPHN1, RAB7A, ENY2, GP9, TMA16, MAP3K11, ROCK2, SNAPC5, CRAT, TCTA, RBM42, PLGRKT, TOR2A, GIPC1, SCAMP3, GET1, SEC23IP, CORO1B, PSMD6, ICAM5, TSLIG1, PPBP, AP1M1, BCL2L1, SLC35B1, NRGN, GRPEL2, CTDSP1, GNB5, SSX2IP, LAGE3, CLCC1, LIMK1, FLNA, TUBA8, VPS25, CHEK2, ZWILCH, TAGLN2, POLR2G, PIP4K2B, MYLK, TMEM120B, SDHAF2, ACAD8, MRPS14, PRKAR2B, CMTM5, POLR3GL, PTTG1IP, UBA7, SLC43A3, ABHD11, RHOF, STARD3NL, TAL1, ZNF385A, CNN2, EMC8, JAGN1, GALNT12, CBX3, URM1, PBK, IAH1, FHL2, MPV17, PLCB4, G6PC3, ANXA3, EAF2, POLR2E, ANXA7, SLC52A2, ZNF850, MYCBP, DCTN3, GBA1, MRS2, PTPN6, CDK2AP2, RPUSD3, UPF3A, YIPF3, WRNIP1, ENSA, TXNDC17, HSD17B4, CALU, CCDC68, CAPZB, MEST, CD9, GMPPA, SKA2, KIF2A, MKNK1, CHST12, NDUFB3, NUDT3, MTSS1, CSRP1, PARVB, AGPAT1, SCOC, ELAVL1, EFNB2, DPH6, TMEM9, ITGA2B, ARL1, NDUFAF3, UROD, CAMK1, PRPSAP1, ACOT7, MTHFD2L, ACAT2, HERC2, CHTF8, ARRDC4, TP53I3, ATP6V0E2, SAXO6, FDPS, ACSL5, TBCB, THOC2, CDKN2D, SPNS1, TREML1, SRC, SNAP29, CYCS, LTC4S, LCP2, SPCS2, COPS8, SMARCA2, ACTR10, VIPAS39, TCEAL4, SELP, ZNF688, DAD1, CTDSPL, ZNF226, MDH1, SUDS3, AKR7A2, SESTD1, NBEAL2, SUCLG1, VDAC3, SEPTIN5, SREBF2, DNM3, TEC, CLEC1B, PSTPIP2, STAMBP, ASAP2, ALOX12, LMNB2, NR2C2AP, ITPA, GATA1, ARHGAP6, ADAM10, MARVELD1, GSTM5, PITPNC1, RPS27L, BCKDK, CYB5R3, NR2F6, SMIM15, STK24, ECE1, SLC9A1, SCYL2, COMMD7, CEP41, TAF10, SETD3, MEA1, TMEM248, TSPAN18, PRAF2, F13A1, RGS18, EIF2S2, TMEM106C, NUDT9, M6PR, SIGMAR1, TWSG1, GLO1, ACTB, CLTA, VBP1, PPIE, CAMTA1, TRMT1, MRPL18, RMI2, GFER, ZCCHC17, XTBD1, CORO1C, RALB, SLC35A4, ANP32E, MAN2A1, TMEM214, ARHGAP10, MLC1, PDLIM7, BCL7B, SLC30A5, GGCT, PTGES3L, MPP1, KNSTRN, PSME3IP1, SLC39A1, LRRFIP2, POLR2K, DBNL, SMARCB1, COMMD4, SCCPDH, ZNF792, MBOAT2, CDIP1, OSGEP, CD151, EVA1B, INKA1, JMJD8, TMEM102, MEF2C, ASRGL1, KLHDC3, RBFA, BCKDHB, TBXAS1, NT5C3A, PTTG1, PDLIM1, SKAP2, PBX1, HMGB3, SUSD3, CPNE2, TPST2, METTL23, RNASEH2C, PROS1, CACYBP, LAPTM4B, MIF4GD, TNNT1, NKIRAS2, MOCS2, METAP1, GPR108, ATP2A3, SRP9, GSAP, SHMT1, POLR3K, TSC22D4, NFYC, AUP1, DHPS, INPP5A, EXOSC4, WBP1L, PON2, COQ2, TMEM219, AAGAB, IRAK4, SNTB1, TCEAL1, TADA3, FAM120AOS, RHEB, GPS1, TMBIM1, TPI1, HOMER2, TXNDC9, RBPMS2, ARF4, OXCT1, HPSE, ATP6V1E1, MAPK12, MAPRE1, ARPC1A, ITGA6, DDRGK1, USP18, GUCY1B1, CENPV, ENTREP3, ARFRP1, SCYL1, UNC13D, PRPSAP2, VAMP3, RSU1, ARL6IP5, TXNL4A, RNF5, TMEM126B, TARS3, SCP2, SLC9A9, LRRC45, FUCA2, STX4, ACTR1A, PPP1R11, DOK6, EXOC3L2, ZWINT, ESRRA, NUBP2, YIF1B, PDE5A, CKLF, LGALSL, LYPLA2, EXTL2, LDLRAP1, SAMD14, ME2, SLC25A40, ISCA1, SNCA, F2R, TUBGCP4, CKAP2L, PTGIR, PPCS, ASF1B, CCND3, BTBD6, GP6, IGF2BP3, COX20, FBXW5, OIP5, ARF3, ACOT8, DPY19L1, WFDC1, LAT, TRPC6, HIPK2, STXBP5, SCAMP2, CGGBP1, XRCC1, GSPT1, DCXR, SLC22A23, CGRRF1, CIAO2B, CALD1, AGBL5, EGF, RPIA, IFT25, AKIP1, PDE3A, ACOT9, P2RX1, PSMA5, FKBP3, NFE2, ERAL1, DPY19L4, SLC25A11, RAB1B, DNAJC15, CEP104, CDC20, MNS1, PSMA4, TP53RK, SLC22A17, PDIA6, DTD1, SLC39A3, MADD, MYO19, TBC1D10B, CD2BP2, MFAP1, CLIC1, GCSAML, VPS29, SHMT2, ANKRD35, YARS1, AHCYL2, RECQL, IDH3G, PEX7, SMIM12, MED8, TMEM220, CHMP1A, RUSC1, CD40, PRPS2, PIGK, CALM3, PTGER3, RAB8A, PPP4C, ITPKA, RAMP1, TTC39B, RAB33A, UBE2T, LAMTOR2, CLCN4, NINJ2, TSG101, RAB27B, TMEM87B, ODF2, DAG1, PLEKHJ1, MAML1, MGAT4B, ANKMY2, ADH5, SLC39A4, CMTM6, HENMT1, BIN2, KIF20A, MRPL41, FAM204A, PPIL1, RNASEH1, WDR1, SLC35D3, ARPC4, RTF2, PSMC1, ZGLP1, TMSB15A, RSAD1, PLK1, BET1L, NT5M, G3BP2, HDDC3, CSTF1, PSMD4, STEAP3, TCAIM, MICU1, CARD8, MSANTD3, YWHAH, TIAL1, ENOPH1, TUSC2, PGM1, HMGN3, FAR2, SLC37A1, PEA15, GTF3C6, GSTM3, VANGL1, SPTSSA, CIT, TTYH3, SEPTIN7, DYNLT5, PSMC4, TMEM63A, HINT2, OST4, PCYOX1L, PRTFDC1, VKORC1, ABCA3, KIF9, CAPZA2, DCBLD2, CDK2AP1, TNIK, RFXANK, PSMD2, AXIN1, GRHPR, TMCO1, DUSP23, PRR7, DOLPP1, UNC45A, MGLL, ZNF580, TRAPPC12, CENPA, PPFIA1, RNF167, MAPRE2, RNF8, MMAB, MAP3K5, DEPDC1, PCTP, UBE2L3, DMTN, TTC27, UBALD1, LIMS1, EIF4G3, FCGR2A, GJA4, PABIR2, PCYT1B, TIPRL, NUDT1, B3GAT3, SNX4, ZYX, SLC50A1, ACTR1B, ERP44, ING5, TLN1, VASP, PCMT1, TMEM109, SMYD3, EBP, GOT1, NT5C, PTK2, BANK1, SERPINE2, CHMP2A, SOS1, TMEM163, RPS19BP1, USB1, YDJC, ALDH16A1, CCDC28B, IFT27, PTPN18, TRAPPC3, STRN4, MICAL1, MLX, GALK1, PKHD1L1, ACTL6A, TMSB4X, CTNNBIP1, ELOVL1, PKP2, SLC35B4, ARHGEF12, SLC25A43, SPC25, SQLE, RNF2, CTTN, GNAZ, RPN1, PGP, COA8, INPP5B, TMEM50A, UQCC2, MGME1, XPO6, PAPSS1, DBN1, G6PD, ACLY, MFNG, BAD, HNRNPF, CLU, VAMP7, CLN6, HSBP1, CDIPT, ATE1, COASY, GPR180, PF4, GPATCH11, SEC61A1, TMX1, SERPINB6, DGKG, AKT1, ITGB1BP1, GFI1B, RER1, ILK, RAB37, ARRB1, ATG10, PRXL2B, FAM3C, MANF, MCUR1, GIPC3, LRRC59, SNAPC2, PRKAA1, AGPAT2, ZDHHC24, MEIS1, NRBF2, SLC7A1, MFF, DTYMK, TCEAL3, FAM50A, ARF1, ANTKMT, GAB3, ACTN1, TBXA2R, ACTR8, GANAB, RAC3, DENND6B, TMEM185A, QDPR, ADRM1, FHOD1, CSK, MFSD6, DNMT3B, MCU, PPIF, ASCC1, RAB3C, PDIA5, DUSP28, CPAP, FKBP1B, KIFC3, COPS7A, PROSER2, RCAN1, SEC11A, SMTN, CENPM, CCT5, NUDCD2, KGD4, AP2M1, AP3D1, NCOR1, ZFTRAF1, DAP, KLHL42, DNAAF3, UBE3C, GTF3C5, NCKIPSD, HAUS7, STUB1, SLC18A2, GP5, ORMDL2, GAS2L1, MYL6, IGSF10, KCNMB1, PIGS, ITGB3, SLA2, RALY, ESAM, UBE2F, RHOC, VCP, SPDL1, ZFAND2B, TJP2, BTK, EFHC2, NUCB1, EMC9, CDC42BPB, CLTB, SCLT1, ANAPC11, FERMT3, FADS1, APOOL, SPTB, PRKCQ, RAB6B, SUSD1, SNX24, NDUFC1, MFSD2B, VCL, NDUFA8, CENPK, XK, MKKS, RNPEPL1, TPM1, FAM3A, PRKG1, LSM3, ST7, SOD1, UBE2E3, SLC39A7, ATG4D, FADS2, CAPN1, GSTO1, ZFYVE21, TPM4, SCAND1, CIAPIN1, FGFR1OP2, COPB2, STXBP2, MAGIX, TRIP13, RCHY1, RASAL2, MED12L, ZDHHC12, CTSW, SLC4A2, ATP6V1D, SNAPIN, MTHFD2, CATSPER1, LAMTOR1, AK3, PSMD8, INPP4B, HECTD3, PCNP, HIGD1A, STOM, PSMC5, MRPS18C, PFKL, SWI5, SMG9, ENDOD1, EBAG9, BCAP31, MAD2L1, ATOX1, HMGCL, CCNB1, OGFRL1, STIP1, RAB5C, TESC, PSMA7, ACTR3, PSMD13, LANCL3, PLTP, PKP4, INIP, LSM1, PRADC1, PDGFB, ORAI1, INPP1, TUBA4A, IFI27L1, HAUS1, FAM162A, RAB13, TIPE1, RASGRP2, USP20, TMEM167A, NIPSNAP3A, GATA2, RMDN2, CERS2, TGFB1, PYCR2, HDAC1, KIF4A, SFT2D1, ADCY6, GTF2B, SLC44A1, TGFB1I1, PHYH, BRCA1, CCND1, PLAAT1, PHKA2, DHX29, TCEA2, KALRN, MYH9, DYNLRB1, COG4, MYL12B, TSNAX, TMEM45A, SMIM1, STK16, SEPTIN11, ABCC4, GSR, DHRS7B, KATNBL1, ARL3, HEMGN, FUNDC1, MLEC, GSTM4, HSPA8, NUDT22, PTP4A3, CBR1, U2AF2, COX14, CHMP6, ST6GAL2, ANAPC15, ADI1, CDKN3, TSPAN15, DUSP22, CCDC85B, COL2A1, STAT5B, SLC25A17, ITGA2, LZIC, TPMT, TMEM141, MYL12A, PIGF, CCNF, CNST, ARHGAP1, ARL2BP, GORASP1, PLXDC2, MSRB2, EI24, BMP2K, RGS10, FLI1, BUB1, STIM1, ARHGAP18, INO80C, COG6, YWHAE, GABARAPL2, GMPR, UBE2C, VPS28, AK1, GSS, HDAC8, PHKB, VWF, POC1A, APOBEC3B, SLC24A3, ITGB1, PCGF6, METTL25B, HIRIP3, MAGED2, BANF1, LTBP1, ZMAT5, PTGS1, PPP1R14A, PYGB, SCAP, PCYT1A, EMD, BRK1, TK1, KRI1, MALL, PTGR3, CD63, XPNPEP1, SNX3, RUFY1, GPX4, TCEAL8, CYFIP1, STX1A, HMG20B, HNRNPUL2, ZSWIM7, PIN1, TM6SF1, AARS1, CNPPD1, CUEDC2, PIP4K2A, COPS6, EGFL7, TMEM18, GPAA1, PFN1, FUT8, RANGRF, CDC123, UBE2V2, PRKACB, NFU1, MZT1, NABP2, TWF2, GPR137, TMEM165, CDCA3, DYNLL1, CKB, SMAD2, BBC3, PRXL2C, GTF2A1, CCDC82, ARPC5, PSRC1, DEPDC1B, GLRX2, TUBA1C, NDUFB1, SV2A, APH1B, TAF6, DDX41, EXOC5, COPG1, DOK1, PDLIM5, NIT2, GIT1, HYAL3, PMVK, GNG11, GSN, KXD1, NUDT2, APTX, NLK, SLC35A2, GGH, GUCY1A1

Column: BLOOD_BLD-2024-027692-mmc9.xlsx-Zhang_et_al-Unnamed_26
Genes (642): CLCN4, SAV1, YIF1B, AKAP6, PTGDR, CATSPER1, WBP2, AMN1, UBE2F, SWI5, RTN3, ESAM, ANO6, PGRMC1, AP1M2, TRIM69, FKBP1B, ZFYVE21, USF2, CMTM5, MAX, H2BC12, TMSB4X, DAP, PRKAR2B, NT5C3A, SLC44A2, SKAP2, NBR1, MCTP1, WFDC1, ERV3-1, PRR7, ARMC7, TNNI3, TMEM50A, FBXW5, KIAA0513, TGFB1, ARL15, TMEM91, EFHC2, SLC6A4, PLAAT1, PDK2, ABHD11, PCP2, ZFAND3, LYL1, PSRC1, MEIS1, ZNF672, THEM5, MOB3C, IQGAP2, MTURN, TPM4, VIL1, TSPAN32, RLN1, NCK2, LSM1, ADIPOR1, SNN, ITM2B, UBA7, DAPP1, WIPI1, LAT, ELOVL7, PTPRN, VEPH1, BMP6, PTGES3L, UBE2H, SEPTIN4, ATOSB, DOK2, FKBP8, APBA2, TMEM40, LEFTY1, TNFSF4, ESRRA, HIGD1A, H2AC6, TTYH3, PNP, MYL6, NCOA4, TUBA8, CAPN1, DLG4, PKIA, ABLIM3, RHOF, TRIM58, AMDHD2, GMPR, GSAP, ARF3, TMEM185A, RAB11A, REEP3, DYNLRB1, GK, TRIM35, ZNF200, SYNM, CTIF, PCMTD1, GDI1, ARHGAP18, ZNF778, PVALB, SPOCD1, FRMD4B, KIFAP3, RAB1B, DENND6B, SLC25A20, PEAR1, SMG9, RHOBTB1, TMEM204, HMG20B, CD151, PCYOX1L, TPST2, SPARC, LRRC23, ARHGEF12, MFSD2B, CLEC2L, RSU1, CLU, GMPPB, AIG1, LRRC17, ZMAT3, CNN1, NT5M, ATE1, CRYL1, CDC14B, ACTR3B, PKHD1L1, TOR4A, KCTD20, KRCC1, PROSER2, LMLN, SLFN14, MGLL, CALM3, PPBP, RELL2, TMEM219, TTC7B, TUBB1, CENPT, SMIM5, ALOX12, TREML1, MINK1, DNAAF3, ENDOD1, PARD3B, WNT11, TDRP, CCL5, GP5, SPPL3, MEPCE, PCSK6, SLC9A6, NEXN, AMIGO2, PKP2, EVC2, CCDC85B, CLEC1B, SNCA, SMOX, TCTA, XPNPEP1, TM6SF1, LIPC, GIPC3, SIAE, STXBP2, SNAP23, STK40, LIMS1, SCN1B, UBXN11, SDC4, AGPAT1, DYNLT3, PDGFA, PABIR2, ARHGAP21, GNAZ, CPNE5, MBLAC2, F13A1, ICAM2, PCYT1B, MMRN1, MYO15A, ZBTB7B, SELP, TAGLN2, MAPK1, GP6, RAB32, EFCAB11, AR, MAGIX, SMTN, HDHD2, SLC38A12, PKM, CMTM2, TBXA2R, RPA1, ARPC5, TLN1, KAZN, PPP2CB, PADI4, NCKIPSD, MPP1, GAS2L1, MGAT4B, PF4V1, SH3BGRL3, ORAI1, GP1BA, P2RY12, TAX1BP3, CTNNBIP1, PLEKHO1, HPCAL1, VWA8, TMBIM1, METTL22, STON2, GFI1B, WDR1, SUSD3, RIT1, RNF11, ATP6V0E1, TAL1, DUSP19, GRB14, SLC40A1, CALD1, MFAP3L, NLRX1, F2RL3, CLASP1, RBPMS2, WDR44, IFI27L2, PPM1L, ARMC2, MED16, OPHN1, PIK3CB, DYNLL1, AKIRIN2, ABCA3, FERMT3, KCNMB1, MSANTD3, FAXDC2, SAMD14, KIF2A, PIAS4, PPP1R14A, MTPN, CXCL5, MTFR1L, PLA2G12A, PLEK, ACTN1, MYLK, PTCRA, H2AJ, HTATIP2, SNX24, GNAS, CD36, TRAPPC3L, CCDC92, CORO1C, RGS18, MICU1, SLC39A3, MCUR1, CERS2, HPSE, ETFA, BIN2, PYGB, CAMTA1, RAB6B, LURAP1L, ODC1, ARHGAP6, NBEAL2, ICAM5, PACSIN2, PITPNM2, TNNC2, FHL1, KALRN, GPR108, STIM1, REPS2, PTPN18, TLK1, NLK, PTPRJ, ITGA2B, PAOX, GPX1, CCS, FKBP1A, MFSD1, PTTG1IP, MLH3, BLOC1S6, RNF208, SCGB1C1, GRHL1, TMEM158, IKBKG, TC2N, WIPF1, ZNF792, OR7D2, HYI, BEST2, PARVB, ARRB1, PCTP, GALM, RAB4A, TOLLIP, TSPAN33, STRN4, FLNA, LDLRAP1, PDE3A, SYTL4, PBX1, GCNT4, RAB8A, DMTN, F11R, CD40, EIF2AK1, PDGFB, VCL, BTN3A2, UXS1, MYH9, SLC50A1, BBIP1, FRMD3, ARSB, LRP12, AFAP1, EHD3, WWP1, RNPEPL1, ACCS, DUSP22, GRAP2, ST3GAL6, USP31, LAMTOR1, SPAG8, MYL9, H2BC11, RASA3, IRAG1, GJA4, DEDD, CYB5R3, PIP4K2A, PLS3, H2BC21, SLA2, GABARAPL2, WBP1L, OSTF1, RAB37, ACRBP, RAP1B, SLC37A1, ANXA3, GNG11, GLA, CDIP1, ENKUR, LTBP1, ARPC4, PDLIM1, OST4, PSTPIP2, CSMD2, TUBA4A, SLC24A3, ANKRD9, RDH11, SLX4, SAXO6, TNS1, DAB2, ITFG1, PDZK1IP1, ABCC3, DNM3, TECPR2, IGF2BP3, H3-3A, TMEM64, STOM, ACAD8, SERF2, MAOB, ABTB1, FCGR2A, SEPTIN5, R3HDM4, CLCN3, KCNE3, MAP3K7CL, NFE2, CYB5R1, GRK5, RAB10, MPL, CTDSPL, LGALS12, GET1, PRKAR1A, ATL1, JAM3, TM2D2, PLCB3, CMIP, LY6G5C, TGFB2, MYEOV, PRR5L, UBXN2A, KIAA1191, TSPAN9, HGD, PRKAR1B, RALB, GUCY1B1, BCL2L1, LGALSL, HOMER2, FCER1G, AIFM3, LANCL3, OAZ1, UBL4A, RTN2, PAPSS2, VAMP7, ZCCHC17, RAB3C, FAM110A, ACSBG1, DGKG, ARPC1B, RAB6A, UBAC2, ZNF185, BEND2, CD9, ECE1, MAP4K2, TMEM45A, ZC3HAV1L, NCKAP1, SUFU, EFHB, GTPBP2, P2RX1, SH3BGRL, STARD3NL, ILK, LYPLAL1, GSTO1, ZGLP1, CCPG1, ARF1, BNIP3, MTMR12, CLIP2, CCND3, PPDPF, BET1, CSRP1, SCFD2, KIF3C, PLA2G4C, NPTN, INKA1, PF4, TSC22D1, MEA1, SAT1, INF2, PTGIR, GNB5, GPX4, TSPAN18, TMEM140, CAP1, ITGB1, SRC, PDCD10, MTMR2, ULK3, SEC14L5, RASGRP2, MOB2, SLC35D3, H2AC8, SCYL2, HEXIM2, CRAT, MT-ATP8, PDE5A, TJP2, CAPN11, CDK2AP1, SNTB1, SLC16A3, RSPH9, LY6G6F, ARMCX3, SPNS1, SH3BGRL2, ACVR1, STAU2, INPP5A, NDUFAF3, RABGAP1L, MMD, HLA-E, TMOD3, GPSM3, ZNF518B, RAB27B, HSCB, MAGED2, PDLIM7, HBE1, RGS10, DNAJC16, AQP10, TNNT3, TRAPPC9, OSTM1, CTTN, ABHD17A, MFN2, YWHAH, EXOC3L4, EFNA3, GLCCI1, SSX2IP, NRGN, ITGB3, ASAP2, CMPK1, EGF, ARAF, SLC10A3, ITGB5, TRAPPC1, STX1A, CCDC3, EMC3, ZYX, CLDN5, PROS1, CHMP6, MBP, CAPZA2, KIFC3, SLC18A2, CD226, PTPN12, CDKN2D, HK1, CNST, UNC13D, CABP5, MCU, PTGS1, ISCA1, PABPC1L, DCLRE1A, VNN1, TMEM63A, PCNP, ACTB, EGLN2, ST3GAL3, GP9, SLC9A9, MYL12A, TGFB1I1, PPP3R1, SLC35D2, ARL6IP5, RUFY1, RGS6, BANK1, FLI1, TIMP1, ING4, SHROOM4, PEDS1, CTSA, TSPAN15, TTC39B, TPM1, ATP2A3, GTF2E1

Column: BLOOD_BLD-2024-027692-mmc9.xlsx-Zhang_et_al-Unnamed_27
Genes (157): ZNF44, CHN2, UBR4, AKAP17A, MCTP2, SEC24C, ALOX5AP, SLC25A14, ADAM8, RAB3D, ZNF704, HOXA5, NIBAN1, SLC45A3, FAM53C, FBXO34, RNASE2, IL33R, TTLL7, TPSAB1, BAZ2B, MTMR3, HPGD, MS4A3, ATP8B4, GFPT1, TENT5A, SEC24D, RNF168, VAT1, GAB2, SIGLEC10, SWAP70, SYNJ1, MYH11, ARHGAP5, CSF2RB, DENND1B, PLD1, SLC10A7, EXD3, AFF2, EPS15L1, LMO4, ST8SIA6, ITGA4, DPP4, ATP10D, CHPT1, NLK, MYO15B, SATB1, LTC4S, TAFA2, ACSL4, DPY19L3, TMX4, SEMA3C, GALC, RASGRP3, HECTD4, ANGPT2, MAML1, RHBDD2, SVOPL, ENPP3, PRKX, CPA3, BACE2, IKZF2, LMAN1, CAMLG, HERC1, AKR1B1, FAM20B, PHTF1, GATA2, NT5DC2, GLUL, TET2, GDE1, GK5, ITM2A, MITF, IL3RA, CLC, LIN7A, CD84, PHF12, PIKFYVE, KANSL3, IL5RA, FER, TNIK, LPCAT2, GMCL1, ABCC1, RPS6KA5, KIF3A, ATXN7, NDFIP2, HDC, CCND1, USP14, EDEM3, STT3A, SOS2, HPGDS, EREG, HSH2D, VPS13A, SACK1F, OSM, PSME4, MADD, LMBR1, SEMA4D, P2RY1, PRG2, DTWD2, GCSAML, MGA, FAM110A, NAALADL1, UGGT1, HSPA13, BLTP1, RASD2, TAB3, MS4A2, PIGA, SLC26A2, RYR3, FKBP14, SEC61A1, UNC13D, RNF10, BRWD3, TPCN1, NR4A3, SURF4, SLC5A6, PDLIM5, NUP54, RPS6KC1, SRGN, HNRNPLL, FCER1A, ITPR2, TSEN54, EPX, ALOX5, KIT, PLIN2, POLR3E, SLC18A2, HIPK2

Column: BLOOD_BLD-2024-027692-mmc9.xlsx-Zhang_et_al-Unnamed_28
Genes (136): HSPA13, CHPF, TTLL7, IL3RA, CLC, MS4A3, TXNDC11, TAB3, MS4A2, SMOX, SLC18A2, ITPRID2, ITM2A, ATP10D, KIF3A, HGF, CPA3, SURF4, LMO4, GAB2, ACSL4, ZNF44, MYH11, NT5DC2, RYR3, RASD2, MTMR3, EXD3, ABCC1, VAT1, GLUL, DTWD2, BACE2, MCTP2, LIF, PRKX, HOXA5, PTGER3, PPARD, UNC13D, DPP4, SLC5A6, NDFIP2, P2RY1, GATA2, CD63, MADD, SATB1, TPSAB1, ARID3B, ALOX5, NUP54, EPS15L1, KANSL3, EDEM3, KIT, TP53INP2, ANKRD13D, FOSL2, AFF2, HNRNPLL, EPX, HPGD, RHBDD2, SEC24D, FCER1A, SWAP70, LTC4S, MGA, PLIN2, IL33R, AKR1B1, GFPT1, TSEN54, TENT5A, SACK1F, P4HB, LLGL2, IKZF2, ENPP3, MAML1, MYO15B, PRG2, SLC7A5, JOSD1, CAMLG, SRGN, PTP4A1, SEC24C, HERC1, NIBAN1, SEC61A1, RAB3D, TMX4, ALOX5AP, ADAM8, GCSAML, ATP8B4, HOXA9, LGALS12, AKAP17A, SYNJ1, DHCR7, SOAT1, CXCR4, TNIK, WDR59, SLC45A3, PIGA, FKBP14, EREG, GPR65, CSF2RB, RASGRP3, CYTH3, BEST1, TPCN1, RNF114, GALC, LIN7A, CCND1, WIPF2, IL5RA, NR4A3, LPCAT2, SEMA4D, SYAP1, RNASE2, ST3GAL4, TMEM164, GK5, RAB33A, FAM53C, ANGPT2, HDC, OSM

Column: BLOOD_BLD-2024-027692-mmc9.xlsx-Zhang_et_al-Unnamed_29
Genes (83): NREP, PAM, DOCK1, RHPN1, ZNF827, STARD9, LUC7L3, BAALC, ERMP1, DDX17, S100Z, CXXC5, PROM1, CD99, TARBP1, DGKA, SCN3A, DENND11, EPHB6, PBXIP1, ARHGEF17, MXD4, QPRT, RASAL3, TMIGD2, UMODL1, LPIN1, OSBPL3, DNTT, AP2A2, SLC33A1, NKIRAS1, ZNF793, GCNT1, DENND6B, TMEM38B, SLC16A14, PCMTD1, FRMD4B, ZMAT1, CLNK, TRAF5, LZTFL1, HOPX, DDAH2, SDK2, MAPRE3, CYP2U1, DAPK1, PDE7A, MAP1A, NOTCH1, PRSS1, ELK4, SATB1, SPINK2, MMP28, RSBN1L, SCAI, TRPS1, RFX3, MED13L, MAFK, HOXA9, KCNK17, TTC3, XYLT1, NEGR1, FAM78A, ZBTB8A, DIDO1, LRRC26, CD34, NHLRC3, ARHGAP25, MN1, HOXA6, PRSS3, SLC43A2, ZBTB37, FNBP1, ZNF738, NPTX2

Column: BLOOD_BLD-2024-027692-mmc9.xlsx-Zhang_et_al-Unnamed_30
Genes (105): ATP1A3, RPAP2, LTB, TRH, ARHGAP25, SLC43A2, TRANK1, GPSM1, RHPN1, COL24A1, ARHGEF7, P2RY14, NUB1, GXYLT1, SYNJ2BP, SASH3, FAM78A, LAIR1, DNTT, VASH2, PMAIP1, SDK2, CLIP2, LRRC26, SEMA6A, SCN3A, EBF1, SCAI, PALM2AKAP2, LRRC28, MN1, ZNF793, ST3GAL1, NREP, CD99, SMAGP, TTC7A, MTSS2, SH3KBP1, GALNT2, IL2RG, PBXIP1, PAG1, TARBP1, ZCCHC7, RNF152, MED13L, BAALC, PSMA6, BCL11A, XPNPEP2, XYLT1, CBFA2T3, ITGA4, PRCD, UMODL1, SYT11, AFF1, IRGQ, CYGB, SLC2A5, MYCBP2, ERICH1, RGL4, MYO5C, FNBP1, ZBED4, PAN3, KLHL6, GSPT2, UBASH3B, IGLL1, BCAS4, PRKCE, GNA12, GLRX, QPRT, ERAP2, CD79A, TBCD, ADA, SSH2, PRDM8, SYTL1, NEGR1, BRF1, GYPC, GCNT1, AGPS, JUP, MSI2, LAT2, DYRK3, ETS2, LPIN1, KATNAL1, RPP14, ARHGAP27, PLD1, SLC16A14, S100Z, SMARCD2, MTUS1, GAB2, ZBTB44

Column: BLOOD_BLD-2024-027692-mmc9.xlsx-Zhang_et_al-Unnamed_31
Genes (81): PAX5, DYNLT2B, KATNAL1, RNF152, SMARCD2, ARHGAP27, CCL28, XPNPEP2, CD22, ABHD3, LRRC28, SDK2, SCN3A, PRCD, CD99, AFF1, BLK, TTC7A, RGL4, RNF43, SERHL2, APOL3, ETS2, PAN3, JUP, PRDM8, ARHGEF7, ZCCHC7, GNA12, LAT2, SLC16A14, STARD9, UBL3, DNTT, BAALC, DAGLB, VPREB1, TTC21A, MED13L, ERAP2, ADA, EBF1, GALNT2, SEMA6A, GPSM1, NUP88, CLEC14A, CYGB, TBCD, PM20D2, STK32B, SCAI, TP53INP1, AGO2, MN1, VPREB3, CMTM7, BCAS4, RCSD1, CD79A, MTUS1, STRBP, LTB, BRF1, KAZALD1, SLC2A5, AGPS, SFXN1, POU2AF1, PSMA6, DYRK3, TRANK1, MTSS2, UBASH3B, GLRX, TCF4, ATP1A3, PIM3, PAG1, UMODL1, CDCA7

Column: BLOOD_BLD-2024-027692-mmc9.xlsx-Zhang_et_al-Unnamed_32
Genes (209): RTTN, CCDC81, SNX2, INTS10, ARL6IP6, SLC16A14, NUP62, GUCD1, BACH2, LEF1, HELLS, FANCA, CCND3, SESTD1, USP1, USP37, TOP2B, SCN3A, TCF3, RNF43, SLC35D1, PPP1R37, KATNAL1, SYNE3, SOD2, RFC1, CDC7, SLBP, PHF10, DYNLT2B, CRMP1, CTDSPL2, VPREB3, ZCCHC7, MLXIP, CARHSP1, CYGB, DAGLB, FIGNL1, CD79B, CCNE2, S1PR4, MTUS1, PDE6D, WDR76, QRSL1, CENPU, FAM111B, TSPAN14, ABHD3, CMTM7, SLFN13, SMARCD2, CHEK1, E2F1, BRIP1, AKAP12, RCSD1, MMS22L, STRBP, VPREB1, MDM2, CEP97, INSR, ZNF367, CLSPN, PCNA, PM20D2, CCL28, PPP3CC, TCF4, MYBL2, GRAP, MIER3, PKD2, SEMA6A, WASF2, PRDM2, MCM4, RNF152, SKP2, MCM5, DCK, KCNK12, CDC45, PAG1, CLEC14A, PAX5, AGO2, ANKRD52, TTC21A, DTL, COL5A1, GFI1, STAG3, UBR7, BCAS4, CEP135, ACP1, UXS1, PAXIP1, XRCC2, TCF12, PDK1, PIK3CD, MSH6, ZNF704, GBP4, TTC7A, TARDBP, CHRAC1, KLF7, USP49, PAQR4, GRAMD1B, MT1X, SLC35E3, MCM10, CHAF1A, TP53INP1, SNX29, DNTT, SRSF10, CBX2, RAB3IP, SPTBN1, VPS26B, STARD9, HPS4, CDCA7, RIMKLB, E2F2, CDCA7L, TINAGL1, ARRDC2, AGPS, KPNB1, MAD2L2, ATAD2, NUP88, SPATA33, SFXN1, DGCR8, ATAD5, STK32B, GPSM1, CHAF1B, SSH2, BARD1, CDC25A, SLC2A5, OTUD3, TCF19, ZNF821, ATP1A3, KAZALD1, RAD51, GPR176, PRKCE, FHIT, MIS12, ENKD1, DYRK3, PLK2, LRRC58, PSMC3IP, POLE, ERGIC1, RFWD3, LTB, GALNT2, CDT1, GNG7, ARID1B, AHDC1, TIAM1, PLA2G15, DMC1, EBF1, PSMA6, PXDN, EZH2, MYB, ZNF395, NPY, POU2AF1, SSBP2, MME, CENPH, CAND1, SYNC, CD22, CAPN3, GINS2, SFI1, UBL3, RAD1, HAUS2, UBASH3B, MSI2, PAN3, FBXO33, TIMELESS, TIFA, CMTM8, HMCES, CAMK1D, NDUFAF6, ADA

Column: BLOOD_BLD-2024-027692-mmc9.xlsx-Zhang_et_al-Unnamed_33
Genes (392): GPATCH8, PSRC1, CILK1, TROAP, POU2F1, WTAP, ZCCHC3, SOCS2, SNX29, QRSL1, DYNC1LI2, ARID1B, ISG20, CD72, PGM2L1, DCLRE1C, SCHIP1, NIP7, SLC35E3, ZNF704, SLC35D1, MAPKBP1, SMARCD2, MKI67, PAX5, KMT2A, DUSP26, ATXN1L, NAIF1, TTC9C, KLF7, E2F2, RNF169, PXDN, SRRD, PIK3CD, BTN2A1, WIPI2, RAG1, DESI2, TP53INP1, KAZALD1, JADE2, SYNE3, CLEC14A, CXCR4, CDCA8, MYEF2, NRM, UNKL, NPPC, SOD2, CREB1, MILR1, UBE2D2, SEPTIN9, CENPF, LRCH1, RBMX, TMEM245, RALGAPB, PIK3C2B, FAAH, DBN1, CCDC117, ZNF776, WASF2, TNK2, GIGYF1, FXYD2, GRAP, CARHSP1, NGLY1, BAZ2A, ZBED11, UBR5, KLHL6, KLF3, CSGALNACT1, CTDSP2, KIFC1, BIRC5, CEP55, GABPB1, PBXIP1, YKT6, PLA2G15, MAP1LC3B, RNF43, KATNAL1, UBL3, TCF4, NRF1, MLXIP, ZNF726, TMEM243, CHML, MYO5C, BUB3, CDK19, CENPA, CMTM8, RRP8, CYFIP2, R3HCC1, ZNF699, ASPM, MYB, BARD1, CDS2, CHD6, SLMAP, MDM2, VPREB1, BCR, FIP1L1, EIF2AK3, CDC20, PARPBP, TAF3, BACH2, RELL1, ENTPD4, HDAC5, CIAO3, TIFA, SP4, CENPO, ATP1B3, ABI1, SYVN1, ZSCAN2, POLR2M, SORBS3, ERGIC1, LRIG1, SLC7A6OS, XPNPEP2, CDK5RAP2, H2BC15, ZHX2, CKAP2L, ABCD3, GTPBP8, ZC3H12D, NUF2, CRKL, KAT6A, XPO7, APOLD1, CYGB, FAM111A, SMC4, TLE4, NLRC5, KDM4C, ALG12, CENPE, DAGLB, FADS3, KPNA2, KANK2, PHLPP1, PDE12, SSBP2, POU2AF1, CEP135, ZCCHC10, ADD3, NPY, ZFX, INTS10, PCM1, PTPRD, CREBBP, LMTK2, H2AC11, PTTG1, JUP, SPTBN1, PAN3, FOXO1, CKAP2, DCP1A, H2AX, CD22, STK32B, CENPN, PRRC2B, HYI, ZNF714, MACROD2, ZCCHC7, RNF152, ECT2, TCF3, G2E3, ARPP21, PIK3CA, ARHGAP11B, APOL3, UBA6, RSF1, PSMB8, PLAGL2, SYT11, REPS1, UBXN1, ARHGAP33, UGT3A2, MTF2, MXD3, GEN1, TCF7L2, TBC1D10C, SHOC2, PRR11, GBP4, WDSUB1, CDKN2A, SKA1, NT5C2, ING3, PPP2R2C, SBF1, PHF10, CAND1, PRKCE, BPTF, FBXO33, GRAMD1B, ERICH1, SMG7, SERINC2, LIG4, RNF6, CEP128, RAD21, DNTT, STAG1, NUP88, KIAA0040, GNG7, VPREB3, HHIP, CEBPG, AKAP12, INCENP, CAMK1D, TTC7A, PWWP2A, ERG, LRRC28, INO80, CMTM7, FAM171A1, HIC2, RPRD2, COL5A1, ARHGEF7, SH3TC1, RMND5A, INO80D, TNKS, NAV1, TARDBP, STAG3, PAG1, SMARCD1, R3HDM1, KANSL1, RWDD1, HDGF, PPP3CC, ELK3, EBF1, VEZT, FIGNL1, SIAH2, MND1, NCAPG, GTSE1, AHDC1, UXS1, DGKD, CD79A, BRF1, MME, PRDM2, BBX, PSPC1, UNK, SFXN5, BAALC, CDK9, MIS18BP1, PSMA6, ANKRD52, SCMH1, ZC3HAV1, UBXN7, AURKB, RIMKLB, TOP2B, HMHB1, PLEKHF2, TERF2, ARHGAP11A, TSPAN13, FHIT, DIS3L2, DYRK2, BICD2, BUB1B, IP6K1, ERCC6L2, SLC2A5, PKN2, HPS4, GKAP1, MAU2, PKD2, POGZ, MICAL3, PPP1R37, GUCD1, WFS1, STIM2, FOXM1, CDC25B, CRMP1, DCTN3, CASP7, PIAS1, ARAP2, TGFBRAP1, RNF26, IBA57, PRCD, NOL9, ABHD13, ELP6, CENPL, GPR176, CDCA7L, UHRF2, HMGN2, TRIM59, RCN2, TSPAN14, ZBTB18, RCSD1, VPS26B, BTBD3, HMCES, MDM4, NIPBL, NCAPD2, SSH2, BRWD1, PDE6D, CTDSPL2, PDK1, CCDC107, SNX2, PLK4, S1PR4, RTTN, ZNF551, ZYG11B, GPSM1, UBASH3B, MT1X, NDE1, SESTD1, SMARCA4, TAPT1, TMCC1, ADNP, CTCF, ST3GAL1, CIC, EDEM1, PPP1R18, CD79B, MAD2L2, RAG2, GFI1, PCBD2, SLC41A3, ARL6IP1, GPC2

Column: BLOOD_BLD-2024-027692-mmc9.xlsx-Zhang_et_al-Unnamed_34
Genes (143): PDZD11, XPNPEP2, MN1, ETS2, MYEF2, ARHGEF7, SKA3, NRM, PHGDH, GEN1, BARD1, CEP135, SSH2, PRDM8, CDC25B, EBF1, GBP4, CD79A, MKI67, KIFC1, BEND5, RCSD1, COL5A1, PPP1R18, KATNAL1, ARHGAP11A, UGT3A2, CENPF, CKAP2L, NDC80, BAALC, CAMK1D, BUB1B, ASPM, R3HCC1, AURKB, APOLD1, MXD3, TBCD, EPHB6, PSMA6, NAIF1, NDE1, NUSAP1, PRKD2, VAV3, ARHGAP11B, CDC20, CD19, ATP1A3, CCNB2, SMARCD2, ZCCHC7, SLC16A14, DNTT, VPREB1, CENPA, EMC9, ECT2, CENPE, STK32B, LAT2, CENPL, PAN3, ADA, MTUS1, HMGB1, ST3GAL1, SMARCD1, PIM3, SCN3A, PRCD, CRMP1, APOL3, SASH3, ALG12, PTTG1, UBASH3B, NPY, GALNT2, NUP88, POU2AF1, CLEC14A, CD79B, TROAP, KPNA2, NUF2, UMODL1, CYGB, ARHGAP27, TOP2A, PLK4, LTB, LMNB2, NCAPD2, GNA12, SYT11, CENPN, PAX5, KAZALD1, DBN1, PAG1, RGL4, TSPAN14, AGPS, SEMA6A, TNF, SMARCA4, CBX4, LRCH1, ANKRD52, RPL39L, KIF14, PTPRD, RACGAP1, BIRC5, SMC4, JUP, GTSE1, MAD2L2, NCAPG, FOXM1, CENPO, INCENP, CDCA2, R3HDM1, BRF1, CDCA8, CEP55, PRDX1, ARHGAP33, CENPW, SMAGP, BCAS4, MED13L, SEPTIN9, UBE2C, SLC2A5, TCF4, PRR11, BUB3, ARL6IP1, CD22

Column: BLOOD_BLD-2024-027692-mmc9.xlsx-Zhang_et_al-Unnamed_35
Genes (386): CYFIP2, NFATC2IP, CDC25A, JUP, ANLN, EZH2, FBXO45, POLD3, CD79B, ASF1B, DDX39B, H3C4, H2BC14, STAG1, SPIN1, CBFB, BICD2, SRSF10, GRAP, PPP1R37, ANKLE2, SIVA1, TTF1, RAD1, H3C10, BUD13, SMARCA4, CDC7, HDAC5, FIGNL1, CBX4, ATAD5, ING1, AURKB, GMEB1, BAZ1B, PAOX, NPY, H2AC8, CCNE2, WDR90, JADE1, UBR7, CDCA8, RCN2, GNG7, KIFC1, TIMELESS, CDCA4, ZNF704, DYNLT2B, SERHL2, TMEM106C, FAM111B, POLR2M, ANKRD52, CENPL, ERCC6L, PPP1R18, PRRC2B, H1-5, FBXO21, CRMP1, VPREB3, CENPN, LTB, NCAPH2, HMGB1, SMPD4, H2AC21, E2F1, PAX5, ABCD3, NUP85, STARD9, COL5A1, UBASH3B, PDS5B, H4C6, BUB1B, CDKN2C, CDCA2, NUP50, CD22, KATNAL1, CHRAC1, H1-1, SMG6, H2BC5, ARHGAP33, H2AC4, CARHSP1, HSPA8, THAP1, MASTL, KIF23, RCSD1, CENPU, MICB, SLBP, INCENP, H4C5, STK32B, CHAF1B, NCAPG2, MCM4, ARHGAP11B, POLE, CHTF18, R3HCC1, H2AC13, H2AC16, RPRD2, SMC5, H3C11, ATXN2L, KHSRP, TRIM26, SKA3, RCC1, CHAF1A, PSMC3IP, PIN1, CEP192, CRKL, SUZ12, INSR, RCE1, DNA2, DONSON, GINS2, MAD2L2, PRCD, NCAPH, WWOX, H2BC18, LRRC57, STIL, SPC24, KAZALD1, IFT25, LMNB2, PCNT, FOXM1, MTA2, TYMS, BEND5, RIF1, STAG3, RAD51, ABHD3, PPP1CA, PWWP2A, SFXN5, H2BC9, RFC1, ZCCHC7, GABPB1, PKMYT1, EBF1, SLFN13, CLSPN, AGPS, PPAT, CDC6, SEPTIN9, H3C1, ANP32E, E2F7, NFYA, DDX11, WDR62, SMC4, NCAPD3, TIAM1, SMC3, RFWD3, EXO1, H4C8, PBRM1, TBCD, BAALC, H2BC15, HNRNPH3, NCAPG, HMGN2, RBBP8, EBP, ARRDC2, E2F8, BIRC5, UNKL, NELFA, CDKN2A, BRIP1, ZNF384, RRM2, RANBP9, BLM, SRRT, DGCR8, SPAG5, CTCF, FAM111A, TCF4, VPREB1, GUCD1, NRM, RAD51AP1, H2AX, E2F2, CDC5L, BRF1, HJURP, KIF15, H4C14, DNAJC9, H3C2, ESCO2, H3C8, TIPIN, STRN, ZCCHC8, HELLS, DCAF15, RBM15, GMNN, ZNF367, ATAD2, CEP152, SAMD1, MPHOSPH9, SFXN1, SAE1, LIN54, CD79A, ECT2, FANCG, LMNB1, KCTD6, SESTD1, HCFC1, CDCA7, SKP2, MSH6, PRKCE, CENPM, CDK2, RABL6, FBXO5, CDCA5, SSRP1, LRR1, ELP6, GRAMD1B, SLC2A5, UCK1, PXMP2, NUSAP1, CMPK2, H2AC12, FANCA, PHGDH, H2BC3, ERGIC1, DTNBP1, FANCB, SP1, WIPF2, CCNF, KIF11, PSMB9, CMC2, POGZ, PSMA6, ARHGAP11A, SRCAP, POLQ, SKA1, CMTM7, NUP88, BRD7, RTTN, APOLD1, H3C12, SEMA6A, PAG1, DNMT1, CAND1, H3C3, CYGB, MAZ, GINS3, OTUD3, CDCA7L, MKI67, H2AC14, KIF22, CEP78, H2AC11, CAMK1D, TAF3, WDR76, PHF13, DDX39A, RALY, HAUS2, COPS3, PCNA, NUP62, SPC25, CENPO, CCDC167, DNTT, H4C4, TRNAU1AP, LRCH1, CTDSPL2, H3C7, FAM76B, RBL1, H4C2, CDT1, NUMA1, YEATS4, TACC3, SMARCD1, DSCC1, H2BC17, MYBL2, CKAP2L, H4C1, TMPO, DTL, RACGAP1, CD19, TMEM245, RBM17, CBX2, TCF19, GNL1, STRBP, LIG1, FAF1, CIT, BARD1, UNK, CDK5RAP2, ALG12, ATP1A3, MXD3, ARL6IP6, RBBP5, PAXIP1, GALNT2, H2AC17, SAC3D1, PDZD11, H2AC18, LAT2, RFC2, SLC41A3, H4C3, PDS5A, CCNA2, FBXO33, NDC80, CEP97, PAQR4, PTP4A3, SMARCD2, POU2AF1, H1-2, KPNB1, GTSE1, CKAP2, NUDT21, MOV10, PPP1CC, PHTF2, MCM7, TSPAN14, H2BC13, USP1, PLK4, HAUS1

Column: BLOOD_BLD-2024-027692-mmc9.xlsx-Zhang_et_al-Unnamed_36
Genes (281): MKNK2, H2AX, PRKD2, USP1, LRR1, TTF1, CS, H1-1, HTATSF1, CSKMT, STK39, CBX4, ZAP70, KPNB1, HELLS, CD22, MT-ND6, MOB3A, SUMO1, NAIF1, ATAD3A, GTPBP1, PRKDC, ODC1, BUB3, CDK14, TRIM26, MS4A1, TUBB4B, IGLL1, PAX5, GTPBP3, ATAD3B, OXCT1, DESI2, SERHL2, MYBBP1A, MACROD1, RFC5, SLC35D1, GNL2, USP13, CDC45, MTA2, NAA10, DNAJC9, PHGDH, PSMC3IP, WDR5, PIK3AP1, GNL1, EIF1AX, RRM1, YWHAQ, EIF2B1, SMARCA4, CASP9, UBN1, POLE3, PRR7, HSPD1, SLC12A2, WDR90, SLC16A1, PGAM5, WDR77, SGTA, LMNB1, RBM38, VPREB3, LRRC57, PITPNM2, UBE2S, LIG1, NCAPH2, SHCBP1, NEIL1, INTS1, MAPKBP1, MIF, PRPF31, FBXO33, CD79A, SAFB2, BDH1, EIF4H, STARD7, NOC2L, POLR2C, CDK2, CXCR4, IDI1, POLA1, ICOSLG, CCDC43, DTX4, WDR4, LRRC8A, HDAC5, DDX49, DGKD, MAP3K11, SLC3A2, PITPNA, NABP2, TXNDC17, PTMA, CDC25A, KLF16, PGAM1, KHSRP, BCAS4, DNMT1, SMARCB1, PPP1CC, CTPS1, SLAIN1, DHX9, HNRNPA0, SRSF2, CISD1, EZR, FANCB, CD320, GBE1, BZW1, HAGHL, NELFA, CD19, CHEK1, MED26, IKZF2, SMARCA5, VPREB1, ELP5, ASMTL, EBP, MCM4, HSPA14, N4BP3, SIVA1, FAM111B, TCF12, BAK1, CDC6, SKP2, BCAT1, ELAC2, CDKN2A, GINS3, QPRT, RBM22, CCDC167, RRP1B, CD72, BTBD6, PARD6A, GMNN, CTNNBL1, RCE1, FYTTD1, HRAS, MAD2L2, EXOSC9, NUDT21, SMARCD1, GOT2, LEF1, POLE, GINS2, LONP1, SBF1, E2F8, SRSF3, VDAC1, DNA2, PSMB2, DDIT4, PLCG2, TRAPPC2L, PCNA, TCL1A, FPGS, RANBP1, SHMT2, PRPF4, WDR62, SNRNP200, KCNK12, SS18L2, KHDRBS3, MAPK13, SMC4, COPS3, SMAP1, WWOX, DSCC1, HIP1R, SURF2, POLR2A, NARF, HCFC1, CHCHD7, UBE2I, CARHSP1, MCM7, ALDH18A1, SLBP, PARP1, STIL, ANKHD1, DTL, SRRT, AHCY, PPP1CA, SMPD4, RABL6, JUP, ADK, STRBP, COPS8, BRD2, E2F2, DDX27, ING1, EXO1, ATPAF1, MTSS2, PIM3, TBCD, SAE1, PCNT, MRPL47, FABP5, SERINC2, GINS4, NME1, HVCN1, TNIP2, SMC5, BLK, PDZD11, CLSPN, NUDT15, CSNK1D, SRSF1, NMT2, LYRM1, SUSD3, BAZ1B, SLC5A6, RBM15, ACOT7, TCF3, SCARB1, UCKL1, COMTD1, RCC1, POLR3K, AK5, ATP1A3, SIK1, FAIM, LSM14B, DBN1, CHML, RTTN, EZH2, GLDC, CBX1, NOM1, GNAI3, TOMM5, UGT3A2, CCDC81, CDCA5, NFATC3, UBALD1, MYBL2, TOB2, AURKAIP1
